Gene lists read by software from the paper's tables and supplementary files (Rummagene). Names were converted to human gene symbols, whatever the organism studied; row order is not kept.

Genes (28): ANPEP APP BGN CD44 CD81 CLU COL1A1 COL1A2 COL6A1 COL6A3 CTSK CXCL1 CXCL8 ENO1 IGFBP7 LAMC1 LTBP2 LUM MXRA5 PLOD1 PLOD3 PRELP RAP1B SERPINF1 THBS1 THBS2 TNXB VIM
Column: v1.xml-Table_1-Unnamed_1

Genes (7): CTSB GLB1 LOXL1 NPC2 RAP1B TNFRSF11B TTR
Column: v1.xml-Table_2-Unnamed_1

Genes (8): COL6A2 FST MFGE8 MYH9 PPIB RAP1B SLC25A6 THBS2
Column: v1.xml-Table_3-Unnamed_1

Paper: PMC11471570
